Paper: PMC8605149
Source: Rummagene, which extracts columns of genes from supplementary tables. Genes are given as human symbols even where the study used another organism, and not in the table's order.

Column: JCLA-35-e24025-s001.xlsx-Sheet1-elements
Caption: the criterion of p < 0.05 & logFC>1 (for more specific information, see Table **S1**)  Table S1  Click here for additional data file
Genes (88): ADAM9 ARG2 ASPM AURKA BAG2 BUB1 BUB1B CAP2 CCL20 CCNA2 CCNB1 CCNB2 CDC20 CDC6 CDK1 CDKN3 CENPE CENPF CENPU CKAP2 CKS2 DEPDC1 DKK1 DLGAP5 DTL ECT2 ESM1 EZH2 FERMT1 FIRRM FOXM1 GINS1 GLUL GMNN GRK3 HEATR1 HMMR ITGA6 KIF11 KIF14 KIF18A KIF20A KIF23 KPNA2 LAMA3 LAMA4 LAMC1 LCN2 LEF1 LGR5 LOX MDK MELK MKI67 MMP12 MSH2 NCAPG NDC80 NEK2 NEU1 NQO1 NRCAM NUSAP1 PBK PCLAF PLPPR1 PRC1 RACGAP1 RAD51AP1 REG3A RFC4 ROBO1 RRAGD SLC38A6 SLC7A11 SMC2 SPDL1 SPINK1 SPP1 SQLE STMN1 TARBP1 TOP2A TP53I3 TPX2 TTK TYMS WASHC5
